Paper: PMC6508580
Source: Rummagene, which extracts columns of genes from supplementary tables. Genes are given as human symbols even where the study used another organism, and not in the table's order.

Column: v1.xml-Table_3-Family_member
Genes (9): CD244, CD48, CD84, LY9, SLAMF1, SLAMF6, SLAMF7, SLAMF8, SLAMF9

Column: v1.xml-Table_3-Ligand
Genes (5): CD244, CD84, LY9, SLAMF6, SLAMF7
